Paper: PMC7817393
Gene lists read by software from the paper's tables and supplementary files (Rummagene). Names were converted to human gene symbols, whatever the organism studied; row order is not kept.

Column: main.nxml--Marker
Caption: The list of polymorphic KIR genes are presented in **Table 3**  Correlation of CFR and DDR with KIR polymorphismsrsGenotype AAKIR2DL2KIR2DL3KIR2DL5KIR2DS1KIR2DS2KIR2DS3KIR2DS5KIR3DL1KIR3DS1
Genes (8): KIR2DL2, KIR2DL3, KIR2DS1, KIR2DS2, KIR2DS3, KIR2DS5, KIR3DL1, KIR3DS1
